Paper: PMC4928157
Gene lists read by software from the paper's tables and supplementary files (Rummagene). Names were converted to human gene symbols, whatever the organism studied; row order is not kept.

Column: 12864_2016_2728_MOESM2_ESM.xlsx-ST2_Lung_Adeno-TF_gene_Gene_symbol; 12864_2016_2728_MOESM2_ESM.xlsx-ST2_Liver-TF_gene_Gene_symbol; 12864_2016_2728_MOESM2_ESM.xlsx-ST2_Breast-TF_gene_Gene_symbol; 12864_2016_2728_MOESM2_ESM.xlsx-ST2_Medulloblastoma-TF_gene_Gene_symbol; 12864_2016_2728_MOESM2_ESM.xlsx-ST2_Lymphoma_B-cell-TF_gene_Gene_symbol; and 17 more
Genes (256): AHR, AIRE, ALX1, AR, ARID5B, ARNT, ATF1, ATF3, ATF5, ATF6, BACH1, BATF, BCL6, BHLHE40, BMAL1, CBFB, CDX1, CDX2, CEBPA, CEBPB, CEBPD, CEBPE, CEBPG, CREB1, CREM, CRX, CTCF, CUX1, DBP, DDIT3, DLX3, E2F1, E2F2, E2F3, E2F4, E2F5, E2F6, EBF1, EGR1, EGR2, EHF, ELF1, ELF2, ELK1, ELK4, ENO1, ERG, ESR1, ESR2, ESRRA, ESRRB, ESRRG, ETS1, ETS2, ETV4, FEV, FLI1, FOS, FOSB, FOSL1, FOSL2, FOXA1, FOXA2, FOXA3, FOXC1, FOXI1, FOXJ2, FOXJ3, FOXO1, FOXO3, FOXO4, FOXP2, FOXQ1, GABPA, GATA1, GATA2, GATA3, GATA4, GATA6, GFI1, GFI1B, GLI1, GLI2, GLI3, HIC1, HIF1A, HINFP, HLF, HNF1A, HNF1B, HNF4A, HNF4G, HOXA1, HOXA10, HOXA13, HOXB7, HOXB8, HSF1, HSF2, IKZF1, INSM1, IRF1, IRF2, IRF3, IRF4, IRF7, IRF9, JUN, JUNB, JUND, KLF1, KLF4, KLF8, LEF1, LHX3, MAF, MAX, MBD2, MECOM, MECP2, MEF2A, MEF2C, MEF2D, MEIS1, MEIS2, MITF, MTF1, MYB, MYC, MYCN, MYF6, MYOD1, NANOG, NEUROD1, NFATC1, NFATC2, NFATC3, NFATC4, NFE2, NFE2L1, NFIL3, NFKB1, NFYA, NFYB, NFYC, NHLH1, NKX2-5, NKX2-8, NKX3-1, NKX3-2, NOBOX, NR1D1, NR1H4, NR1I2, NR1I3, NR2C1, NR2C2, NR2E3, NR2F1, NR2F2, NR3C1, NR4A1, NR4A2, NR5A1, NR5A2, NR6A1, NRF1, ONECUT1, OTX2, OVOL1, PBX1, PBX2, PBX3, PDX1, PGR, POU1F1, POU2F1, POU2F2, POU3F1, POU5F1, PPARA, PPARG, PRDM1, PRRX2, PTF1A, RARA, RARG, RBPJ, REL, RELA, RELB, REST, RFX1, RFX2, RFX3, RORA, RORC, RUNX1, RUNX2, RUNX3, RXRA, RXRB, RXRG, SMAD3, SMAD4, SMARCC1, SNAI1, SNAI2, SOX2, SOX4, SOX5, SOX9, SP1, SP2, SP3, SPI1, SPIB, SREBF1, SREBF2, SRF, SRY, STAT1, STAT2, STAT3, STAT4, STAT5A, STAT5B, STAT6, TAL1, TBP, TCF12, TCF3, TCF4, TCF7, TCF7L2, TFAP2A, TFAP2B, TFAP2C, TFAP4, TFE3, TFEB, THRA, THRB, TP53, USF1, USF2, VDR, XBP1, YY1, ZBTB33, ZFX, ZIC1, ZIC2, ZIC3, ZNF350, ZNF384
